Paper: PMC3313886
Source: Rummagene, which extracts columns of genes from supplementary tables. Genes are given as human symbols even where the study used another organism, and not in the table's order.

Column: 1471-2350-13-11.nxml--Unnamed_0
Caption: We then analyzed the relationships between common genetic variants of 17 T**2**  Individual effects of 17 risk alleles of the susceptibility loci on T2DMLocusSLC30A8CDKN2A/BCDC123KCNQ1KCNJ11C2CD4AIGF2BP2CDKAL1HNF1BHHEXUBE2E2FTOTCF7L2PPARGADAMTS9TSPAN8JAZF1
Genes (16): ADAMTS9, C2CD4A, CDC123, CDKAL1, FTO, HHEX, HNF1B, IGF2BP2, JAZF1, KCNJ11, KCNQ1, PPARG, SLC30A8, TCF7L2, TSPAN8, UBE2E2
